Source: Rummagene, which extracts columns of genes from supplementary tables. Genes are given as human symbols even where the study used another organism, and not in the table's order.

Genes (12): BRCA1, BUB1, CCNA2, CCNB1, CCND1, ESR1, IL10, IL1B, IL6, MKI67, PLK1, TOP2A
Column: 41598_2024_Article_79587.nxml-Table_3-Fish_oil

Genes (11): CCNA2, CCNB1, CEBPB, CXCL8, CYCS, FOS, HDAC1, IGF1, PPARGC1A, PTGS2, VEGFA
Column: 41598_2024_Article_79587.nxml-Table_3-Unnamed_3

Paper: PMC11604654
